Paper: PMC12847776
Source: Rummagene, which extracts columns of genes from supplementary tables. Genes are given as human symbols even where the study used another organism, and not in the table's order.

Column: 41598_2025_33624_MOESM1_ESM.docx-0-Gene
Genes (16): LEUTX, TRIM43, MYOD1, HPRT1, PPIA, GUSB, DUX4, FRG2, MBD3L2, FAT1, ZSCAN4, FRG1, MYOG, MYH3, MYH2, WWC2
